Source: Rummagene, which extracts columns of genes from supplementary tables. Genes are given as human symbols even where the study used another organism, and not in the table's order.

Genes (7): BMPR1A, FBN1, FH, KMT2A, KMT2B, PAFAH1B1, SOX5
Column: mmc1.pdf-0-Unnamed_1; mmc4.pdf-19-Unnamed_1

Genes (10): APC, AUTS2, CUL4B, EDA, GLI3, KMT2E, MECP2, MSH2, NF2, PHEX
Column: mmc1.pdf-1-Unnamed_1; mmc4.pdf-20-Unnamed_1

Genes (350): AAGAB, ABCD1, ACVRL1, ADNP, AFF2, AHDC1, ALX4, ANK2, ANKRD11, ANOS1, AP1S2, APC, APOB, AR, ARCN1, ARHGEF9, ARID1A, ARID1B, ARID2, ARSL, ARX, ASH1L, ASXL1, ASXL3, ATM, ATP7A, ATRX, AUTS2, AVPR2, AXIN2, BAG3, BAP1, BARD1, BCL11A, BCOR, BMPR1A, BMPR2, BPTF, BRCA1, BRCA2, BRIP1, BRWD3, BTK, CACNA1A, CAMTA1, CASK, CD40LG, CDC73, CDH1, CDKL5, CDKN1B, CDKN1C, CDKN2A, CHD2, CHD7, CHD8, CHEK2, CHM, CHRDL1, CLCN5, CLTC, CNKSR2, COL1A1, COL2A1, COL3A1, COL4A5, COL5A1, CREBBP, CTCF, CTNNA1, CTNNB1, CUL3, CUL4B, CYBB, CYLD, DCX, DDX3X, DDX41, DICER1, DLL1, DMD, DSCAM, DSP, DYRK1A, EBP, EDA, EFNB1, EFTUD2, EHMT1, ELN, ENG, EP300, ERF, EXT1, EXT2, EYA1, EYA4, F8, F9, FANCB, FBN1, FGD1, FGF10, FGFR1, FH, FLCN, FLG, FLNA, FLNC, FMR1, FOXC1, FOXC2, FOXF1, FOXG1, FOXL2, FOXP1, FRMD7, FTSJ1, FZD4, GATA2, GATA3, GATA4, GATA6, GATAD2B, GCH1, GDF5, GK, GLA, GLI2, GLI3, GLMN, GNAS, GPC3, GRIN2A, GRIN2B, HCCS, HDAC8, HIVEP2, HMBS, HNF1B, HNRNPK, HOXD13, HPRT1, IDS, IGF1R, IKBKG, IL1RAPL1, IQSEC2, IRF6, JAG1, KANSL1, KAT6A, KAT6B, KCNH2, KCNQ1, KCNQ2, KDM5C, KDM6A, KIF11, KMT2A, KMT2B, KMT2C, KMT2D, KMT2E, L1CAM, LAMP2, LDLR, LEMD3, LMX1B, MAGT1, MAX, MBD5, MECP2, MED13L, MEF2C, MEIS2, MEN1, MID1, MITF, MLH1, MNX1, MSH2, MSH6, MSX1, MTM1, MYBPC3, MYCN, MYT1L, NAA15, NBEA, NBN, NCKAP1, NDP, NEXMIF, NF1, NF2, NFIA, NFIX, NHS, NIPBL, NKX2-5, NOG, NR0B1, NR2F1, NR3C2, NR4A2, NR5A1, NRXN1, NSD1, NSDHL, NUS1, NYX, OCRL, OFD1, OPHN1, OTC, OTX2, PAFAH1B1, PAX2, PAX3, PAX6, PAX9, PBX1, PCDH19, PDHA1, PHEX, PHF6, PHF8, PHIP, PITX2, PKD1, PKD2, PLP1, PMP22, PMS2, POGZ, POLR1D, PORCN, PQBP1, PRPS1, PRRT2, PTCH1, PTCHD1, PTEN, PTPN11, PURA, RAB39B, RAD21, RAD51C, RAI1, RASA1, RB1, RET, RP2, RPS17, RPS19, RPS24, RPS26, RPS6KA3, RS1, RUNX1, SALL4, SATB2, SCN1A, SCN2A, SCN5A, SDHAF2, SDHB, SDHC, SDHD, SETBP1, SETD1A, SETD2, SETD5, SF3B4, SGCE, SH2D1A, SHANK2, SHANK3, SHH, SHOX, SIN3A, SIX3, SLC16A2, SLC2A1, SLC35A2, SLC6A1, SLC6A8, SLC9A6, SMAD3, SMAD4, SMARCB1, SMC1A, SMS, SON, SOX10, SOX11, SOX2, SOX5, SPAST, SPINK1, SPRED1, SRY, STK11, STS, STXBP1, SYN1, SYNGAP1, TBL1XR1, TBR1, TBX22, TBX3, TBX4, TBX5, TCF12, TCF20, TCF4, TCOF1, TFAP2B, TGIF1, TIMM8A, TMEM127, TNRC6B, TP53, TRAPPC2, TRIO, TRIP12, TRPS1, TSC1, TSC2, TTN, TWIST1, UBE2A, UBE3A, UPF3B, USP9X, VHL, WAC, WDR26, WDR45, WT1, XIAP, ZBTB18, ZC4H2, ZDHHC9, ZEB2, ZIC2, ZIC3, ZMYND11, ZNF462
Column: mmc2.xlsx-Sheet1-Gene_symbol

Paper: PMC11179413
